Paper: PMC8750119
Gene lists read by software from the paper's tables and supplementary files (Rummagene). Names were converted to human gene symbols, whatever the organism studied; row order is not kept.

Column: antioxidants-10-01904.nxml--Formulation
Caption: 2000 rpm for 5 min, then the system was cooled down to room temperature. **Table 3**  Amount of nanoparticles in each formulationF1F2F3F4F5F6F7Negative controlPositive control
Genes (5): ATP5PF, F2, F3, F5, F7
